Source: Rummagene, which extracts columns of genes from supplementary tables. Genes are given as human symbols even where the study used another organism, and not in the table's order.

Genes (7): SYNPO, CDH2, PODXL, CDH1, NPHS1, AQP1, EPCAM
Column: 41467_2021_26596_MOESM4_ESM.xlsx-Supplementary_Figure_5-Unnamed_1

Paper: PMC8586030
